Gene lists read by software from the paper's tables and supplementary files (Rummagene). Names were converted to human gene symbols, whatever the organism studied; row order is not kept.

Genes (16): PAM WNT5A SPARCL1 TAC1 SPP1 FAM20A BMP2 IGFBP5 LEFTY2 FGFBP3 EPDR1 SLIT2 ADAMTS1 CLU FAS TNC
Column: 12307_2010_61_MOESM1_ESM.doc-0-Gene_ID
Caption: tool. CP stromal induction led to up-regulation of several such genes including LEFTY2 and TAC**1**  Genes encoding secreted proteins. Functional analysis of up-regulated genes encoding secreted proteins in CP stromal treated NCCIT and NP stromal treated NCCIT (* denotes proteins up-regulated in cultured CP stromal cells compared to NP stromal cells; # denotes proteins up-regulated in sorted CP stromal cells compared to NP stromal cells) (DOC 83 kb)

Paper: PMC3047627
